Paper: PMC12388510
Gene lists read by software from the paper's tables and supplementary files (Rummagene). Names were converted to human gene symbols, whatever the organism studied; row order is not kept.

Column: ncrna-11-00062.nxml-Table_3-miRISCInteractors
Genes (10): APOBEC3G, CSDE1, DDX21, FKBP4, FMR1, LASP1, LIMD1, MOV10, STAU2, TP53
